Source: Rummagene, which extracts columns of genes from supplementary tables. Genes are given as human symbols even where the study used another organism, and not in the table's order.

Genes (27): AKT2, AR, BAD, BCL2, CASP9, CCND1, CREB1, CREB3, CREB5, CREBBP, ERBB2, GSTP1, IKBKG, KLK3, KRAS, MAP2K1, MAPK1, MAPK3, MTOR, NFKBIA, NKX3-1, NRAS, PIK3CA, PTEN, RAF1, TCF7L2, TMPRSS2
Column: ijms-25-10122.nxml-Table_3-tRF

Genes (30): AKT1, AR, BAD, BCL2, BRAF, CCND1, CREB1, CREB3, CREB3L2, CREB5, E2F3, ERBB2, FOXO1, GSTP1, IGF1R, IKBKG, KLK3, KRAS, MAP2K1, MAPK1, MTOR, NFKBIA, NRAS, PDPK1, PIK3CA, PIK3R2, PTEN, RAF1, TCF7L2, TMPRSS2
Column: ijms-25-10122.nxml-Table_3-Target_Gene

Paper: PMC11432266
